Paper: PMC11076668 (part 2 of 3)
Gene lists read by software from the paper's tables and supplementary files (Rummagene). Names were converted to human gene symbols, whatever the organism studied; row order is not kept.

Column: DataSheet_1.xlsx-Day4_v_Healthy-gene
Genes (1641): ABCA1, ABCA12, ABCA13, ABCA4, ABCB5, ABCC4, ABCC8, ABCG1, ABCG2, ABHD14A, ABLIM2, ACAA2, ACACA, ACADM, ACADSB, ACAT2, ACBD3, ACOT9, ACSL1, ACSM3, ACTN4, ACTR2, ACTR3, ACVR1B, ACVR2A, ACYP2, ADAM10, ADAM17, ADAM8, ADAM9, ADAMTS2, ADAMTS5, ADAMTS6, ADAMTSL1, ADD3, ADGRD1, ADGRG2, ADGRG3, ADGRL3, ADM, ADO, AEN, AFF3, AFMID, AGBL1, AGBL4, AGFG1, AGK, AGO4, AGPAT5, AHCYL2, AHDC1, AIM2, AK3, AK4, AK5, AKAP13, AKT1S1, AKTIP, ALAS2, ALCAM, ALDH1A1, ALDH2, ALOX12, ALOX15B, ALS2CL, AMMECR1, AMPH, ANKDD1A, ANKLE2, ANKRD10, ANKRD28, ANKRD34B, ANKRD44, ANKRD6, ANKS1A, ANKS1B, ANO1, ANO8, ANXA3, ANXA5, AP1B1, AP1G1, AP1S2, AP2A2, AP3B2, AP4M1, APAF1, APH1B, APMAP, AREG, ARF1, ARHGAP24, ARHGAP25, ARHGAP29, ARHGAP32, ARHGAP44, ARHGDIA, ARHGEF10L, ARHGEF37, ARL17A, ARL17B, ARL4A, ARL4C, ARMC3, ARMC5, ARMH4, ARNT2, ARRDC1, ARRDC2, ARRDC3, ASCC1, ASF1B, ASGR2, ASPH, ASRGL1, ATF1, ATG101, ATG3, ATG4C, ATG7, ATP11B, ATP13A3, ATP2B2, ATP5F1A, ATP8B4, ATRIP, ATRNL1, AVPI1, B3GAT2, B4GALT6, BANP, BATF, BBS12, BCAR3, BCAT1, BCKDHB, BCL10, BCL11A, BCL2L14, BCL3, BCL7C, BIRC3, BLM, BMAL2, BMERB1, BMP2K, BOD1, BPI, BRCA1, BRD7, BRINP3, BTG2, BZW1, C10orf90, C12orf43, C16orf54, C1GALT1C1, C1QA, C1QB, C1QC, C1orf162, C21orf91, C2CD2, C2CD2L, C3AR1, C5, CABLES1, CACNA1A, CACNA2D1, CACNA2D3, CACNB2, CACNG3, CADM1, CADM2, CADPS2, CALHM2, CALM3, CALN1, CAMK1, CAMK1D, CAMK2B, CAMKK2, CAMP, CAND2, CAPN1, CAPS2, CARD9, CARHSP1, CARS2, CBFA2T2, CBFA2T3, CBL, CBX8, CBY1, CCDC122, CCDC14, CCDC141, CCDC170, CCDC178, CCDC186, CCDC200, CCDC47, CCDC69, CCDC85C, CCDC88A, CCDC9B, CCL3, CCL3L3, CCL4, CCL4L2, CCM2, CCND2, CCND3, CCNG2, CCNT1, CCSER1, CD163, CD164, CD1D, CD200R1, CD244, CD300LF, CD4, CD53, CD63, CD74, CD82, CD83, CD86, CD96, CDC42EP1, CDC42SE2, CDC73, CDCP1, CDH13, CDH18, CDH4, CDH8, CDIP1, CDK14, CDK2, CDK2AP1, CDK6, CDKL4, CDYL2, CEACAM4, CELA2A, CELF2, CEMIP2, CENPO, CENPP, CEP85L, CFAP100, CFAP20DC, CFAP299, CFP, CHD2, CHEK1, CHIC2, CHKA, CHMP2A, CHP1, CHST11, CHST13, CHST7, CHSY1, CIAO1, CIDEB, CKAP4, CLASP1, CLDN14, CLDND1, CLEC2D, CLEC3A, CLEC3B, CLIC1, CLK4, CLMP, CLPB, CLU, CMTM3, CNBD1, CNFN, CNGB3, CNKSR2, CNNM3, CNOT11, CNTLN, CNTN4, CNTN5, CNTNAP2, CNTRL, COG3, COL25A1, COL28A1, COL6A6, COMMD1, COMMD2, COMT, COMTD1, COQ2, CORO1C, CPA6, CPAMD8, CPNE8, CPOX, CPPED1, CPT1A, CRACD, CRAT, CRCP, CRELD1, CRELD2, CRPPA, CRTAC1, CRYBG1, CRYBG2, CSF2RB, CSGALNACT1, CSGALNACT2, CSMD3, CTBP1, CTIF, CTNNA1, CTNNA2, CTNND2, CTSB, CTTNBP2NL, CWC22, CXCL16, CXorf38, CYB561, CYB561A3, CYB5B, CYB5D1, CYB5D2, CYFIP1, CYP27A1, CYP2R1, CYP51A1, CYSLTR1, D2HGDH, DAAM2, DACH2, DAPK3, DAPP1, DARS2, DAZAP1, DBP, DCC, DCTN4, DCUN1D3, DCUN1D5, DCX, DDIAS, DDIT4, DDT, DEAF1, DEDD2, DEFA3, DENND5A, DENND6B, DGCR6L, DGKA, DGKH, DHCR24, DHRS7B, DHRS9, DICER1, DIP2B, DIXDC1, DLG1, DLG2, DLGAP1, DMAC2, DNAAF5, DNAH6, DNAJB11, DNAJB12, DNAJB2, DNAJB4, DNAJC14, DNAJC3, DNAJC7, DNAJC9, DNLZ, DNMT3A, DNTTIP2, DOCK1, DOCK5, DONSON, DPEP2, DPP10, DPP3, DPY19L3, DSC2, DSCAM, DSE, DST, DUS1L, DUSP10, DUSP2, DUSP5, DYRK1B, DYRK2, DYSF, DZIP3, E2F2, E2F3, ECE1, ECI1, EDIL3, EEF1A1, EEPD1, EFCAB6, EFHC2, EGLN1, EIF1AD, EIF2D, EIF2S1, EIF3L, EIF3M, EIF4ENIF1, EIF4G3, EIF5A2, ELAC2, ELAPOR1, ELK3, ELL2, ELMO2, ELMO3, EMC10, EMCN, EML2, EML4, EMP1, EMP2, ENC1, ENDOG, ENOX2, ENPP2, ENPP4, ENTHD1, ENTREP2, EPAS1, EPDR1, EPHA3, EPHA6, EPHB1, EPHX1, EPS8, ERC1, ERC2, ERF, ERGIC1, ERLIN1, ESCO1, ESR1, ESRRA, ETFB, ETNK1, ETS2, EVC, EXOC4, EXOC5, EXOC6, EXOSC6, EXTL3, F8, F8A1, FAAH, FABP5, FADS1, FADS2, FAM117A, FAM135B, FAM174B, FAM184B, FAM185A, FAM20A, FAM43A, FARP1, FARP2, FAS, FASTKD4, FBXL12, FBXO38, FCER1A, FCGR3A, FCGR3B, FCHO1, FDFT1, FDPS, FDX2, FEZ1, FGD4, FGFR2, FGFRL1, FGGY, FICD, FILIP1L, FKBP5, FLOT1, FLOT2, FLT3, FLT3LG, FLVCR2, FMN1, FMN2, FNTA, FOXJ3, FOXN2, FPR1, FPR2, FRAS1, FRMD4A, FRMPD4, FSHR, FSIP1, FUOM, FUT4, FUT8, FXR1, FYB1, FYTTD1, G0S2, G3BP1, GABBR2, GALC, GALNS, GALNT6, GALNTL6, GAPT, GAR1, GARS1, GART, GAS2L1, GASK1B, GATM, GCH1, GCLC, GCNT1, GDPD4, GDPD5, GEN1, GFOD1, GFPT1, GGA2, GGACT, GGPS1, GID4, GIPC1, GK, GLUL, GLYR1, GM2A, GMFB, GNA13, GNAI3, GNG12, GNG7, GNL1, GNPNAT1, GNS, GOLM1, GOLPH3L, GOSR2, GPAT3, GPATCH2, GPATCH3, GPATCH4, GPC5, GPC6, GPD2, GPER1, GPHN, GPR85, GPX4, GRAMD1B, GRB10, GRHL3, GRIA1, GRID2, GRIN2B, GRIN3A, GRK2, GRM7, GRM8, GSAP, GSG1, GSN, GSR, GSTO2, GTF2H2C, GTF2IRD1, GTF2IRD2B, GTPBP6, GYG1, H1-2, H1-3, H1-4, H2AJ, H2BC5, HADHA, HADHB, HAVCR2, HBA1, HBA2, HCAR3, HCN1, HDAC1, HDAC4, HDLBP, HDX, HEXD, HIPK2, HIPK4, HK1, HLA-DMA, HLA-DMB, HLA-DOA, HLA-DRA, HMBS, HMGB2, HMGCS1, HMOX1, HOPX, HOXA10, HOXA9, HPGD, HPSE2, HSCB, HSD17B8, HSDL1, HSDL2, HSH2D, HSPA4, HSPBAP1, HSPE1, HTD2, HTR2C, HTRA1, HYI, HYLS1, ID1, ID2, IDH1, IDI1, IER2, IFFO2, IFITM10, IFNAR2, IFNGR1, IFT88, IGF2R, IGFBP2, IKZF1, IL10, IL16, IL19, IL1B, IL1R1, IL1R2, IL1RAP, IL1RAPL1, IL1RAPL2, IL22RA2, IL2RA, IL2RG, IL31RA, IL5RA, IL6R, IL7, IL7R, IMMP1L, IMMP2L, ING5, INPPL1, INSIG1, INSL6, IPCEF1, IRAK3, IRF2, IRF2BP2, IRF2BPL, IRF3, IRF4, IRF7, IRS2, ISOC1, ITGA5, ITGA9, ITGAM, ITGB7, ITM2B, ITPKC, ITSN1, IVD, IZUMO2, JAK1, JAK3, JARID2, JDP2, JUN, KANK1, KAT2A, KATNAL1, KAZN, KCNA3, KCNB1, KCNC3, KCNC4, KCNE1, KCNG2, KCNJ15, KCNJ3, KCNJ6, KCNK2, KCNK6, KCNMA1, KCNQ5, KDM6B, KHDC4, KIAA0825, KIF13B, KIF3B, KIF3C, KIF9, KIRREL3, KLF6, KLF9, KLHDC8B, KLHL2, KLHL24, KLHL29, KLHL4, KLHL5, KLHL6, KMO, KRCC1, KRR1, KTN1, KYAT1, L3MBTL1, LAIR1, LAMC1, LARGE1, LARS2, LBR, LCN2, LCOR, LCP1, LDHA, LDLR, LDLRAD3, LDLRAD4, LEMD1, LFNG, LGALS12, LGALS2, LHFPL2, LIMA1, LIMCH1, LIMD2, LIMK2, LINGO2, LITAF, LIX1L, LMNTD1, LNPK, LONP2, LONRF1, LPAR2, LPAR6, LPIN1, LPIN2, LRGUK, LRP10, LRP1B, LRRC27, LRRC37A2, LRRC69, LRRC7, LRRK2, LRRTM4, LSAMP, LSP1, LTB, LTB4R2, LTBP1, LTBP4, LTBR, LTF, LUZP2, LXN, LY96, LYAR, LYN, LYPD2, LYRM7, LYSMD2, LYZ, MACF1, MACIR, MACROD2, MACROH2A1, MAFB, MALT1, MAMLD1, MANBA, MANBAL, MANSC1, MAP2K1, MAP2K6, MAP3K8, MAP4K1, MAPK6, MAPK7, MAPKAPK3, MARCHF5, MARCKS, MARCO, MAST4, MAX, MBOAT2, MBOAT7, MBP, MCAT, MCEE, MCEMP1, MCM5, MCPH1, MCTP2, MCU, MDM2, ME1, MEAK7, MED1, MED13, MED20, MEF2A, MEPCE, MERTK, METTL2A, MFGE8, MFHAS1, MID1IP1, MINDY4B, MKNK1, MLC1, MLX, MMAB, MMP8, MNS1, MOB3A, MOB3B, MOGS, MORC4, MPC1, MPHOSPH10, MPP1, MPZL2, MRC1, MROH6, MRPL42, MRPL45, MRPS9, MRTFA, MRTFB, MS4A4A, MS4A6E, MSANTD2, MSH2, MSH6, MSI2, MSMO1, MSR1, MSRB3, MSX1, MT-CO3, MTARC1, MTERF4, MTMR11, MTSS1, MVD, MXD3, MXD4, MYB, MYCL, MYD88, MYL11, MYL6B, MYLIP, MYO10, MYO16, MYO18A, MYO1G, MYO5C, MYO7A, MYO7B, MYPOP, MYRIP, MZT1, NAA50, NAB2, NAF1, NAGK, NALCN, NANOS3, NAPSA, NARF, NAV3, NCALD, NCAM2, NCAPD3, NCF1, NCKAP1L, NDEL1, NDFIP1, NDUFB9, NDUFV1, NEDD1, NEDD4, NEDD9, NEK10, NEK11, NELL1, NELL2, NEMF, NF1, NFE2, NFE2L2, NFIA, NFIX, NFKB2, NFKBIE, NHERF1, NIBAN1, NIBAN2, NINL, NISCH, NKG7, NLRX1, NMD3, NMT2, NOL3, NOPCHAP1, NOS1AP, NOTCH1, NOTCH2, NR3C1, NR4A2, NRDC, NRG3, NSD2, NSMCE3, NSUN2, NSUN5, NSUN6, NT5DC2, NTM, NTN1, NTNG2, NTSR1, NUDT15, NUDT16, NUDT2, NUDT3, NUDT4, NYAP2, OAF, OCRL, ODAD4, OFD1, OGDH, OLFM1, OLFM4, OLFML2B, OLIG1, OPCML, OPHN1, OR56A3, OSBPL10, OSGEPL1, OVCA2, P2RY1, PACRG, PACS1, PACSIN2, PADI4, PAG1, PAK1, PAK2, PANK3, PAPSS1, PAPSS2, PAQR5, PARD3, PARG, PARN, PARP16, PATZ1, PAX5, PAXX, PBX2, PCBP2, PCDH11X, PCDH11Y, PCDH15, PCM1, PCSK6, PCYOX1L, PDC, PDCD10, PDCD7, PDE1B, PDE4B, PDE4D, PDE7B, PDGFA, PDK4, PDLIM5, PDS5A, PDZD2, PDZRN4, PER1, PGAP4, PGBD5, PGD, PGK1, PGLYRP1, PGM1, PGS1, PHC2, PHC3, PHF1, PHF7, PHGDH, PHYKPL, PICK1, PID1, PIGS, PIK3C2A, PIM1, PITPNB, PIWIL4, PKD2L2, PKM, PLA2G7, PLBD1, PLCH1, PLCXD3, PLD4, PLEKHA7, PLEKHO1, PLGRKT, PLIN2, PLIN3, PLXNA4, PMS2, PNMA1, PNOC, PNP, PNPLA2, PNRC1, POLB, POLK, POLQ, POLR2B, POLR2M, POM121, POM121C, POMC, PPARG, PPFIBP2, PPIL1, PPM1K, PPM1N, PPP2R2B, PRC1, PRDX2, PRDX4, PRKACB, PRKAR2A, PRKCE, PRLR, PRMT5, PROK2, PROS1, PRPS2, PRR16, PRR3, PRR5L, PSAT1, PSMA7, PSMB6, PSMD1, PSMD11, PSMD12, PSMD4, PSPC1, PTBP1, PTBP2, PTBP3, PTCH2, PTDSS1, PTER, PTGER4, PTGS2, PTPN1, PTPN13, PTPN2, PTPRD, PTPRN2, PTTG1, PTTG1IP, PUS10, PWWP2A, PXMP2, R3HDM4, RAB11FIP5, RAB13, RAB33B, RAB37, RAB39A, RAB3GAP2, RAB5A, RAB8B, RABGGTA, RAD23B, RAD50, RALGAPA2, RANBP17, RAP1GDS1, RAPGEF6, RARS1, RASSF1, RASSF2, RASSF3, RBBP5, RBBP6, RBKS, RBM39, RBM47, RBMS3, RCE1, RCN2, RELB, RELN, REPIN1, REPS1, RESF1, RETN, RETREG1, RGL1, RGS2, RGS21, RHOBTB1, RHOF, RIC1, RIN1, RIN3, RIOK3, RIOX2, RIPK2, RIPOR2, RNASE1, RNASE2, RNASE3, RNASEH2B, RNASET2, RNF130, RNF144B, RNF149, RNF152, RNF19B, RNF214, RNF215, RNF24, RNF31, ROBO2, ROCK1, ROGDI, ROS1, RPA2, RPAP2, RPH3A, RPP25, RPP38, RPS6KA4, RPS6KA5, RPS6KC1, RRBP1, RRP8, RSAD1, RSF1, RSPO2, RSPO3, RSRC2, RSU1, RTN1, RTP4, RUBCNL, RUFY4, RUNDC3B, RUNX1, RUSC1, RXRA, S100A8, S100Z, SAMTOR, SAP130, SAP30, SARAF, SARS2, SASH3, SAYSD1, SBNO2, SCAI, SCAPER, SCD, SCN9A, SCYL3, SDC2, SDC3, SDC4, SDHAF4, SDK1, SDR42E2, SDSL, SECISBP2L, SECTM1, SELENOO, SEMA3A, SEMA6B, SEMA6D, SENP1, SERPINI2, SESN3, SFT2D2, SFT2D3, SGCD, SGCZ, SGK1, SGMS1, SGMS2, SH2B2, SH2B3, SH3BP2, SH3D19, SH3GLB2, SH3PXD2B, SH3TC1, SHANK2, SHISA5, SHMT1, SHOC1, SHOC2, SHOX, SIAH2, SIGLEC10, SIGLEC15, SIPA1L2, SIRT7, SKIC2, SLA, SLC11A1, SLC13A4, SLC14A2, SLC16A4, SLC16A7, SLC1A3, SLC24A2, SLC24A3, SLC24A4, SLC25A12, SLC25A20, SLC25A24, SLC25A25, SLC25A29, SLC25A37, SLC25A43, SLC2A8, SLC30A10, SLC35E4, SLC35F4, SLC38A12, SLC39A10, SLC39A11, SLC39A13, SLC39A8, SLC3A2, SLC40A1, SLC41A3, SLC44A2, SLC46A3, SLC4A1, SLC61A1, SLC66A3, SLC6A6, SLC71A2, SLC8A1, SLC9A6, SLC9B2, SLC9D1, SLIT2, SMAD1, SMAD2, SMAP1, SMAP2, SMARCC1, SMCHD1, SMG5, SMIM14, SMIM19, SMPDL3A, SMPDL3B, SNED1, SNN, SNRPA, SNRPD3, SNTG1, SOBP, SOCS6, SORBS3, SORCS1, SORCS2, SORL1, SOX5, SP110, SPACA3, SPACA6, SPATS2, SPINT2, SPN, SPNS1, SPOCK1, SPOCK2, SPOCK3, SPPL2B, SPRED2, SPSB1, SPTBN1, SPTLC2, SQLE, SREBF1, SREBF2, SRGAP1, SRPK2, SRSF1, SSBP4, ST14, ST18, ST3GAL5, ST3GAL6, ST6GAL1, ST6GALNAC3, ST7, ST8SIA4, ST8SIA5, STAG2, STAM2, STARD13, STARD4, STAT3, STAT5B, STAU1, STEAP1B, STEAP3, STK11, STOM, STPG1, STPG2, STX16, SUGCT, SUGP1, SULF2, SULT1B1, SUV39H1, SVOPL, SWAP70, SYAP1, SYK, SYN1, SYN3, SYNE1, SYNE3, SYNJ2, SYT11, SYTL1, TAB3, TADA1, TAF10, TAF8, TAGAP, TAGLN2, TAPBP, TAPBPL, TASOR, TATDN1, TBC1D10C, TBC1D16, TBC1D4, TBL1X, TBL1XR1, TBXAS1, TCAF1, TCERG1, TCF12, TCF25, TCF4, TCF7, TCN2, TDRKH, TEC, TECPR1, TENM1, TENT5A, TEX11, TEX14, TEX2, TFB1M, TFDP1, TFIP11, TFPI, TFRC, TG, TGFB1, TGFBI, TGFBR2, TGIF2, THAP11, THBD, THBS1, THEMIS, THOC5, THSD4, THSD7B, TIAL1, TIGD5, TIMM50, TIMP1, TIPIN, TLK1, TLN2, TLR2, TM7SF3, TM9SF2, TMC1, TMC5, TMCC1, TMED5, TMED8, TMEM102, TMEM108, TMEM131L, TMEM132B, TMEM132D, TMEM14C, TMEM150A, TMEM154, TMEM185A, TMEM232, TMEM250, TMEM260, TMEM267, TMEM38B, TMEM39A, TMEM39B, TMEM52B, TMEM63B, TMEM71, TMEM8B, TMOD1, TMOD3, TMPO, TMPRSS12, TMTC3, TNF, TNFRSF10B, TNFRSF14, TNFSF12, TNFSF13, TNFSF8, TNIK, TNIP2, TNR, TOP6BL, TOX4, TPCN1, TPD52L2, TPM3, TPM4, TPPP3, TPST1, TRAF3IP2, TRAF3IP3, TRANK1, TRAPPC1, TRAPPC14, TREX1, TRIM8, TRIP12, TRIT1, TRMT1L, TRMT6, TRPC6, TRPM3, TRPM6, TSC22D3, TSEN34, TSHZ2, TSPAN14, TSPAN32, TSPAN4, TSPAN5, TSR2, TTC1, TTC17, TTC28, TTC29, TTC39C, TTC7B, TTLL11, TTYH2, TTYH3, TUBB2A, TUBB6, TUBGCP5, TULP2, TULP3, TUT7, TXLNB, TXNDC9, TYW2, TYW3, UBA6, UBE2D2, UBE2O, UBE2V2, UBE3C, UBFD1, UBN1, UBXN2B, UFD1, UGCG, UGGT2, UHRF1, UIMC1, ULK2, ULK4, UNC13B, UNC45B, UNC5D, UPK3A, UPP1, URGCP, USB1, USP33, USP4, USP42, USP54, VAPB, VCAN, VIPR1, VPS13A, VPS13D, VPS25, VSIG10L, VSIG4, VWA5A, WDFY3, WDR1, WDR26, WDR27, WDR6, WDR70, WDR76, WIPI2, WLS, WNT5B, WWC1, WWP2, XAF1, XKR4, XPNPEP1, XPO6, XRN2, YARS1, YDJC, YEATS4, YPEL3, YWHAE, ZBP1, ZBTB16, ZBTB20, ZBTB40, ZBTB43, ZBTB46, ZBTB49, ZBTB7A, ZC2HC1A, ZC3H12B, ZC3H18, ZC4H2, ZCCHC2, ZDHHC1, ZDHHC18, ZDHHC20, ZDHHC8, ZEB2, ZFP1, ZFP30, ZFP36L1, ZFP36L2, ZFP64, ZFYVE9, ZG16B, ZMAT1, ZMAT4, ZMYND11, ZNF185, ZNF213, ZNF219, ZNF296, ZNF322, ZNF366, ZNF367, ZNF385A, ZNF449, ZNF536, ZNF586, ZNF639, ZNF652, ZNF669, ZNF703, ZNF763, ZNF775, ZNHIT3, ZSCAN5A

Column: DataSheet_2.xlsx-E-MDSC-gene
Genes (221): ACSL1, AHNAK, AIF1, AKAP13, ALOX5AP, ANOS1, ANXA3, ANXA5, AOAH, APLP2, ARHGAP15, ARPC1B, ARPC3, ATP2C1, ATP5MC2, ATP5MG, ATP8B4, B2M, BASP1, BTF3, CALM1, CD177, CD44, CD74, CEBPD, CLIC1, CNTNAP5, COTL1, COX4I1, COX6B1, CSMD1, CST3, CSTA, CTSS, DEFA3, DHFR, DNAH17, DOCK8, DPYD, DUSP1, EEF1A1, EEF1D, EEF1G, EIF1, EIF3K, ELOB, EMP3, FAU, FCER1G, FCN1, FOS, FTH1, FTL, FXYD5, GABARAP, GCA, GNG5, GSTP1, H3-3A, H3-3B, HCLS1, HLA-A, HLA-B, HLA-C, HLA-E, HNRNPA2B1, IFI30, IFITM3, IL1R2, IQGAP1, ITGB2, ITM2B, JUNB, KCNQ1, LAPTM5, LCN2, LCP1, LGALS1, LST1, LTF, LYZ, MAPK14, MCL1, MMP8, MS4A6A, MSN, MT-CO1, MT-CYB, MT-ND2, MT-ND5, MYL6, NACA, NAMPT, NFKBIA, NKG7, OAZ1, PABPC1, PADI4, PDHA1, PFDN5, PGD, PGLYRP1, PLAC8, PLXDC2, PSAP, PTMA, PTPRC, PYCARD, RAB27A, RAC1, RACK1, RETN, RHOA, ROMO1, RPL10, RPL11, RPL12, RPL13, RPL13A, RPL14, RPL15, RPL17, RPL18, RPL18A, RPL19, RPL21, RPL22, RPL23A, RPL24, RPL26, RPL28, RPL29, RPL3, RPL30, RPL31, RPL32, RPL34, RPL35, RPL35A, RPL36, RPL36A, RPL37, RPL37A, RPL39, RPL4, RPL41, RPL5, RPL6, RPL7, RPL7A, RPL8, RPL9, RPLP0, RPLP1, RPLP2, RPS11, RPS12, RPS13, RPS14, RPS15, RPS15A, RPS16, RPS18, RPS19, RPS2, RPS21, RPS23, RPS24, RPS25, RPS26, RPS27, RPS27A, RPS28, RPS29, RPS3, RPS3A, RPS4X, RPS6, RPS7, RPS8, RPS9, S100A10, S100A11, S100A12, S100A4, S100A8, S100A9, S100P, SAMHD1, SAT1, SERP1, SERPINA1, SH3BGRL3, SLC10A1, SLC26A3, SLC2A3, SLC8A1, SRP14, STK17B, STXBP2, SYNE1, TAFA1, TKT, TLN1, TMSB10, TPT1, TSPO, TXNIP, TYMP, TYROBP, UBA52, UBC, UGCG, ULK4, UQCR11, VCAN, VIM, VMP1, XPO5, YWHAB, ZEB2

Column: DataSheet_2.xlsx-E-MDSC-ensembl_id
Genes (217): ACSL1, AHNAK, AIF1, AKAP13, ALOX5AP, ANOS1, ANXA3, ANXA5, AOAH, APLP2, ARHGAP15, ARPC1B, ARPC3, ATP2C1, ATP5MC2, ATP5MG, ATP8B4, B2M, BASP1, BTF3, CALM1, CD177, CD44, CD74, CEBPD, CLIC1, CNTNAP5, COTL1, COX4I1, COX6B1, CSMD1, CST3, CSTA, CTSS, DEFA3, DHFR, DNAH17, DOCK8, DPYD, DUSP1, EEF1A1, EEF1D, EEF1G, EIF1, EIF3K, ELOB, EMP3, FAU, FCER1G, FCN1, FOS, FTH1, FTL, FXYD5, GABARAP, GCA, GNG5, GSTP1, H3-3A, H3-3B, HCLS1, HLA-A, HLA-B, HLA-C, HLA-E, HNRNPA2B1, IFI30, IFITM3, IL1R2, IQGAP1, ITGB2, ITM2B, JUNB, KCNQ1, LAPTM5, LCN2, LCP1, LGALS1, LST1, LTF, LYZ, MAPK14, MCL1, MMP8, MS4A6A, MSN, MYL6, NACA, NAMPT, NFKBIA, NKG7, OAZ1, PABPC1, PADI4, PDHA1, PFDN5, PGD, PGLYRP1, PLAC8, PLXDC2, PSAP, PTMA, PTPRC, PYCARD, RAB27A, RAC1, RACK1, RETN, RHOA, ROMO1, RPL10, RPL11, RPL12, RPL13, RPL13A, RPL14, RPL15, RPL17, RPL18, RPL18A, RPL19, RPL21, RPL22, RPL23A, RPL24, RPL26, RPL28, RPL29, RPL3, RPL30, RPL31, RPL32, RPL34, RPL35, RPL35A, RPL36, RPL36A, RPL37, RPL37A, RPL39, RPL4, RPL41, RPL5, RPL6, RPL7, RPL7A, RPL8, RPL9, RPLP0, RPLP1, RPLP2, RPS11, RPS12, RPS13, RPS14, RPS15, RPS15A, RPS16, RPS18, RPS19, RPS2, RPS21, RPS23, RPS24, RPS25, RPS26, RPS27, RPS27A, RPS28, RPS29, RPS3, RPS3A, RPS4X, RPS6, RPS7, RPS8, RPS9, S100A10, S100A11, S100A12, S100A4, S100A8, S100A9, S100P, SAMHD1, SAT1, SERP1, SERPINA1, SH3BGRL3, SLC10A1, SLC26A3, SLC2A3, SLC8A1, SRP14, STK17B, STXBP2, SYNE1, TAFA1, TKT, TLN1, TMSB10, TPT1, TSPO, TXNIP, TYMP, TYROBP, UBA52, UBC, UGCG, ULK4, UQCR11, VCAN, VIM, VMP1, XPO5, YWHAB, ZEB2

Column: DataSheet_2.xlsx-G-MDSC-gene
Genes (317): ACSL1, ADGRE5, AGTPBP1, AHNAK, AIF1, ALOX5, ALOX5AP, ALPL, ANOS1, ANP32A, ANXA3, APBB1IP, APLP2, AQP9, ARHGAP15, ARHGAP26, ARPC2, ARPC5, ASAP1, ATP2C1, ATP5MC2, ATP5MG, ATXN1, B2M, BASP1, BAZ1A, BAZ2B, BCL2A1, BCL6, BLOC1S1, BTF3, C5AR1, CAB39, CALM1, CAP1, CAPG, CCPG1, CD177, CD63, CD74, CDA, CEBPB, CEBPD, CELF2, CFL1, CFLAR, CKAP4, CKLF, CMTM2, CNTNAP5, COP1, COTL1, COX4I1, CR1, CREB5, CSF3R, CSMD1, CST3, CST7, CSTA, CTSD, CTSS, CUX1, CYP4F3, CYRIB, CYSTM1, DHFR, DNAH17, DPYD, DYSF, EEF1A1, EEF1D, EEF1G, EFHD2, EIF1, EIF3K, FAM107B, FAU, FBXL5, FCN1, FNDC3B, FOS, FPR1, FTH1, FTL, FXYD5, FYB1, GABARAP, GABARAPL2, GCA, GLT1D1, GMFG, GNAI2, GNAQ, GNB2, GSTP1, GYG1, H3-3A, H3-3B, HCK, HIF1A, HK3, HLA-A, HLA-B, HMGB2, HNRNPA2B1, HP, IFI30, IFITM1, IFITM2, IFITM3, IGSF6, IL17RA, IL1R2, ITGAM, ITM2B, JAML, JPT1, KCNQ1, KLF6, LCN2, LCP1, LILRA5, LILRB3, LIMK2, LITAF, LRRK2, LSP1, LTF, LYN, LYZ, MAML3, MAP4K4, MAPK14, MARCKS, MCEMP1, MCTP2, MED13L, MEGF9, METTL9, MMP8, MMP9, MNDA, MS4A6A, MSRB1, MT-CO1, MT-CO2, MT-ND5, MTMR2, MTMR3, MXD1, MYH9, MYL12A, MYL6, MYO1F, NACA, NAIP, NAMPT, NCF1, NIBAN1, NUMB, PABPC1, PADI4, PDHA1, PFDN5, PGD, PGLYRP1, PICALM, PLAC8, PLXDC2, PPP1R12A, PRKCB, PROK2, PRR13, PSAP, PTEN, PTMA, PTPRJ, PYGL, RAB27A, RAB31, RAC2, RACK1, RBM47, RETN, RFLNB, RGL4, RHOG, RIPOR2, RNF149, RNF24, ROCK1, RPL10, RPL11, RPL12, RPL13, RPL13A, RPL14, RPL15, RPL17, RPL18, RPL18A, RPL19, RPL21, RPL22, RPL23A, RPL24, RPL26, RPL28, RPL29, RPL3, RPL30, RPL31, RPL32, RPL34, RPL35, RPL35A, RPL36, RPL36A, RPL37, RPL37A, RPL39, RPL4, RPL41, RPL5, RPL6, RPL7, RPL7A, RPL8, RPL9, RPLP0, RPLP1, RPLP2, RPS11, RPS12, RPS13, RPS14, RPS15, RPS15A, RPS16, RPS18, RPS19, RPS2, RPS21, RPS23, RPS24, RPS25, RPS26, RPS27, RPS27A, RPS28, RPS29, RPS3, RPS3A, RPS4X, RPS6, RPS7, RPS8, RPS9, RTN3, S100A10, S100A11, S100A12, S100A4, S100A6, S100A8, S100A9, S100P, SAMHD1, SAMSN1, SEC62, SELL, SELPLG, SERP1, SERPINB1, SH3KBP1, SKAP2, SLC10A1, SLC25A37, SLC26A3, SLC2A3, SLC8A1, SLCO3A1, SMCHD1, SNX3, SORL1, SP100, SRGN, SSH2, SVIL, SYNE1, TAFA1, TALDO1, TAOK3, TLK1, TMSB10, TMSB4X, TPT1, TSPO, TUBA1A, TXN, TXNIP, UBA52, ULK4, USP15, USP32, VASP, VCAN, WDFY3, WIPI2, WWP2, XPO5, XPO6, ZDHHC19, ZEB2, ZFAND3, ZYX

Column: DataSheet_2.xlsx-G-MDSC-ensembl_id
Genes (314): ACSL1, ADGRE5, AGTPBP1, AHNAK, AIF1, ALOX5, ALOX5AP, ALPL, ANOS1, ANP32A, ANXA3, APBB1IP, APLP2, AQP9, ARHGAP15, ARHGAP26, ARPC2, ARPC5, ASAP1, ATP2C1, ATP5MC2, ATP5MG, ATXN1, B2M, BASP1, BAZ1A, BAZ2B, BCL2A1, BCL6, BLOC1S1, BTF3, C5AR1, CAB39, CALM1, CAP1, CAPG, CCPG1, CD177, CD63, CD74, CDA, CEBPB, CEBPD, CELF2, CFL1, CFLAR, CKAP4, CKLF, CMTM2, CNTNAP5, COP1, COTL1, COX4I1, CR1, CREB5, CSF3R, CSMD1, CST3, CST7, CSTA, CTSD, CTSS, CUX1, CYP4F3, CYRIB, CYSTM1, DHFR, DNAH17, DPYD, DYSF, EEF1A1, EEF1D, EEF1G, EFHD2, EIF1, EIF3K, FAM107B, FAU, FBXL5, FCN1, FNDC3B, FOS, FPR1, FTH1, FTL, FXYD5, FYB1, GABARAP, GABARAPL2, GCA, GLT1D1, GMFG, GNAI2, GNAQ, GNB2, GSTP1, GYG1, H3-3A, H3-3B, HCK, HIF1A, HK3, HLA-A, HLA-B, HMGB2, HNRNPA2B1, HP, IFI30, IFITM1, IFITM2, IFITM3, IGSF6, IL17RA, IL1R2, ITGAM, ITM2B, JAML, JPT1, KCNQ1, KLF6, LCN2, LCP1, LILRA5, LILRB3, LIMK2, LITAF, LRRK2, LSP1, LTF, LYN, LYZ, MAML3, MAP4K4, MAPK14, MARCKS, MCEMP1, MCTP2, MED13L, MEGF9, METTL9, MMP8, MMP9, MNDA, MS4A6A, MSRB1, MTMR2, MTMR3, MXD1, MYH9, MYL12A, MYL6, MYO1F, NACA, NAIP, NAMPT, NCF1, NIBAN1, NUMB, PABPC1, PADI4, PDHA1, PFDN5, PGD, PGLYRP1, PICALM, PLAC8, PLXDC2, PPP1R12A, PRKCB, PROK2, PRR13, PSAP, PTEN, PTMA, PTPRJ, PYGL, RAB27A, RAB31, RAC2, RACK1, RBM47, RETN, RFLNB, RGL4, RHOG, RIPOR2, RNF149, RNF24, ROCK1, RPL10, RPL11, RPL12, RPL13, RPL13A, RPL14, RPL15, RPL17, RPL18, RPL18A, RPL19, RPL21, RPL22, RPL23A, RPL24, RPL26, RPL28, RPL29, RPL3, RPL30, RPL31, RPL32, RPL34, RPL35, RPL35A, RPL36, RPL36A, RPL37, RPL37A, RPL39, RPL4, RPL41, RPL5, RPL6, RPL7, RPL7A, RPL8, RPL9, RPLP0, RPLP1, RPLP2, RPS11, RPS12, RPS13, RPS14, RPS15, RPS15A, RPS16, RPS18, RPS19, RPS2, RPS21, RPS23, RPS24, RPS25, RPS26, RPS27, RPS27A, RPS28, RPS29, RPS3, RPS3A, RPS4X, RPS6, RPS7, RPS8, RPS9, RTN3, S100A10, S100A11, S100A12, S100A4, S100A6, S100A8, S100A9, S100P, SAMHD1, SAMSN1, SEC62, SELL, SELPLG, SERP1, SERPINB1, SH3KBP1, SKAP2, SLC10A1, SLC25A37, SLC26A3, SLC2A3, SLC8A1, SLCO3A1, SMCHD1, SNX3, SORL1, SP100, SRGN, SSH2, SVIL, SYNE1, TAFA1, TALDO1, TAOK3, TLK1, TMSB10, TMSB4X, TPT1, TSPO, TUBA1A, TXN, TXNIP, UBA52, ULK4, USP15, USP32, VASP, VCAN, WDFY3, WIPI2, WWP2, XPO5, XPO6, ZDHHC19, ZEB2, ZFAND3, ZYX

Column: DataSheet_2.xlsx-M-MDSC_and_G-MDSC-gene
Genes (181): AHNAK, AIF1, ALOX5AP, ANOS1, ANXA5, AOAH, APLP2, ARHGAP15, ATP5F1E, ATP5MC2, ATP5MG, B2M, BASP1, BLOC1S1, BTF3, CD74, CFL1, COTL1, COX4I1, CSF3R, CSMD1, CST3, CST7, CTSD, CTSS, DHFR, DNAH17, DUSP1, DYSF, EEF1A1, EEF1D, EEF1G, EIF1, EIF3K, FAU, FCN1, FOS, FPR1, FTH1, FTL, FXYD5, GABARAP, GCA, GSTP1, HLA-A, HLA-B, HLA-C, HLA-E, HNRNPA2B1, IFI30, IFITM2, IL17RA, IL1R2, KCNQ1, LCN2, LYZ, MAPK14, MBNL1, MCEMP1, MCL1, MMP9, MS4A6A, MSN, MT-ATP6, MT-ND1, MT-ND2, MT-ND5, MYL6, NACA, NCF1, NFKBIA, PABPC1, PDHA1, PFDN5, PGD, PLAC8, PLXDC2, PSAP, PTMA, RAB31, RACK1, RETN, RGPD5, RHOA, RIPOR2, ROMO1, RPL10, RPL11, RPL12, RPL13, RPL13A, RPL14, RPL15, RPL17, RPL18, RPL18A, RPL19, RPL21, RPL22, RPL24, RPL26, RPL27, RPL28, RPL29, RPL3, RPL30, RPL31, RPL32, RPL34, RPL35, RPL35A, RPL36, RPL36A, RPL37, RPL39, RPL41, RPL5, RPL6, RPL7, RPL7A, RPL8, RPL9, RPLP0, RPLP1, RPLP2, RPS11, RPS12, RPS13, RPS14, RPS15, RPS15A, RPS16, RPS18, RPS19, RPS2, RPS21, RPS23, RPS24, RPS25, RPS26, RPS27, RPS27A, RPS28, RPS3, RPS3A, RPS4X, RPS6, RPS7, RPS8, RPS9, S100A10, S100A11, S100A12, S100A6, S100A8, S100A9, SAMHD1, SAT1, SERF2, SERP1, SLC10A1, SLC26A3, SLC2A3, SLC8A1, SYNE1, TAFA1, TBL1X, TMSB10, TMSB4X, TPT1, TSPO, TXN, TXNIP, TYROBP, UBA52, ULK4, VCAN, VMP1, XPO5, YWHAB, ZEB2

Column: DataSheet_2.xlsx-M-MDSC_and_G-MDSC-ensembl_id
Genes (177): AHNAK, AIF1, ALOX5AP, ANOS1, ANXA5, AOAH, APLP2, ARHGAP15, ATP5F1E, ATP5MC2, ATP5MG, B2M, BASP1, BLOC1S1, BTF3, CD74, CFL1, COTL1, COX4I1, CSF3R, CSMD1, CST3, CST7, CTSD, CTSS, DHFR, DNAH17, DUSP1, DYSF, EEF1A1, EEF1D, EEF1G, EIF1, EIF3K, FAU, FCN1, FOS, FPR1, FTH1, FTL, FXYD5, GABARAP, GCA, GSTP1, HLA-A, HLA-B, HLA-C, HLA-E, HNRNPA2B1, IFI30, IFITM2, IL17RA, IL1R2, KCNQ1, LCN2, LYZ, MAPK14, MBNL1, MCEMP1, MCL1, MMP9, MS4A6A, MSN, MYL6, NACA, NCF1, NFKBIA, PABPC1, PDHA1, PFDN5, PGD, PLAC8, PLXDC2, PSAP, PTMA, RAB31, RACK1, RETN, RGPD5, RHOA, RIPOR2, ROMO1, RPL10, RPL11, RPL12, RPL13, RPL13A, RPL14, RPL15, RPL17, RPL18, RPL18A, RPL19, RPL21, RPL22, RPL24, RPL26, RPL27, RPL28, RPL29, RPL3, RPL30, RPL31, RPL32, RPL34, RPL35, RPL35A, RPL36, RPL36A, RPL37, RPL39, RPL41, RPL5, RPL6, RPL7, RPL7A, RPL8, RPL9, RPLP0, RPLP1, RPLP2, RPS11, RPS12, RPS13, RPS14, RPS15, RPS15A, RPS16, RPS18, RPS19, RPS2, RPS21, RPS23, RPS24, RPS25, RPS26, RPS27, RPS27A, RPS28, RPS3, RPS3A, RPS4X, RPS6, RPS7, RPS8, RPS9, S100A10, S100A11, S100A12, S100A6, S100A8, S100A9, SAMHD1, SAT1, SERF2, SERP1, SLC10A1, SLC26A3, SLC2A3, SLC8A1, SYNE1, TAFA1, TBL1X, TMSB10, TMSB4X, TPT1, TSPO, TXN, TXNIP, TYROBP, UBA52, ULK4, VCAN, VMP1, XPO5, YWHAB, ZEB2

Column: DataSheet_2.xlsx-M-MDSC-gene
Genes (267): ACSL1, AGTPBP1, AHNAK, AIF1, ALOX5AP, ANOS1, ANP32A, ANXA1, ANXA3, ANXA5, AOAH, APBB1IP, APLP2, ARHGAP15, ARPC3, ARPC5, ASAP1, ATP2C1, ATP5MC2, ATP5MG, ATXN1, B2M, BASP1, BLOC1S1, BTF3, CALM1, CAP1, CD177, CD36, CD63, CD74, CDA, CKAP4, CKLF, CLIC1, CNTNAP5, COMMD6, COTL1, COX4I1, CR1, CREB5, CSF3R, CSMD1, CST3, CST7, CSTA, CTSD, CTSS, CYRIB, CYSTM1, DDX5, DHFR, DNAH17, DPYD, DUSP1, DYSF, EEF1A1, EEF1D, EEF1G, EEF2, EFHD2, EIF1, EIF3K, EMP3, FAU, FCN1, FGL2, FLNA, FNDC3B, FOS, FPR1, FTH1, FTL, FXYD5, FYB1, GABARAP, GCA, GMFG, GNAI2, GNAQ, GSTP1, GYG1, HIF1A, HLA-A, HLA-B, HLA-C, HLA-E, HNRNPA2B1, IFI30, IFITM2, IL17RA, IL1R2, ITGB2, KCNQ1, LAPTM5, LCN2, LITAF, LSP1, LST1, LTF, LYN, LYZ, MAPK14, MCEMP1, MCL1, MCTP2, MED13L, MEGF9, MMP8, MMP9, MNDA, MS4A6A, MSN, MT-CO1, MT-CO2, MT-CYB, MT-ND2, MT-ND4, MT-ND5, MYL12A, MYL6, MYO1F, NACA, NAMPT, NCF1, NFKBIA, NIBAN1, NUMB, OST4, PABPC1, PADI4, PDHA1, PFDN5, PGD, PGLYRP1, PLAC8, PLXDC2, PPIA, PRR13, PSAP, PTMA, RAB27A, RAB31, RACK1, RBM47, RETN, RHOA, RHOG, RIPOR2, RNF149, ROMO1, RPL10, RPL11, RPL12, RPL13, RPL13A, RPL14, RPL15, RPL17, RPL18, RPL18A, RPL19, RPL21, RPL22, RPL23A, RPL24, RPL26, RPL27, RPL28, RPL29, RPL3, RPL30, RPL31, RPL32, RPL34, RPL35, RPL35A, RPL36, RPL36A, RPL36AL, RPL37, RPL37A, RPL39, RPL4, RPL41, RPL5, RPL6, RPL7, RPL7A, RPL8, RPL9, RPLP0, RPLP1, RPLP2, RPS11, RPS12, RPS13, RPS14, RPS15, RPS15A, RPS16, RPS18, RPS19, RPS2, RPS21, RPS23, RPS24, RPS25, RPS26, RPS27, RPS27A, RPS28, RPS29, RPS3, RPS3A, RPS4X, RPS5, RPS6, RPS7, RPS8, RPS9, S100A10, S100A11, S100A12, S100A4, S100A6, S100A8, S100A9, S100P, SAMHD1, SAT1, SERP1, SERPINB1, SH3BGRL3, SLC10A1, SLC25A37, SLC25A6, SLC26A3, SLC2A3, SLC8A1, SORL1, SRGN, SSH2, STXBP2, SYNE1, TAFA1, TALDO1, TBXAS1, TKT, TMSB10, TMSB4X, TPT1, TSPO, TUBA1A, TXN, TXNIP, TYMP, TYROBP, UBA52, ULK4, VCAN, VIM, WIPI2, XPO5, YWHAB, ZEB2, ZYX
